Source: Rummagene, which extracts columns of genes from supplementary tables. Genes are given as human symbols even where the study used another organism, and not in the table's order.

Genes (1192): UBQLNL, CEACAM8, TBKBP1, HDAC6, FXR2, DIPK1B, CEACAM20, FRG2C, MIF, BPGM, ZNF80, LINGO1, PKMYT1, TMEM17, TENM2, ZNF790, NANOG, COPE, PHGDH, ABCG4, PGR, CDKN1C, GBP7, PIR, UGT2A3, STX3, CACNG3, ZNF197, NEFM, TSGA13, HSPA9, IQGAP3, CHST13, SLC6A8, ARHGEF15, KCNK3, ESPL1, C10orf90, EPHA6, LRTM1, SHF, HECW2, SCNN1G, CENPA, CRYM, AOC1, PI15, IL5RA, CA6, THY1, ZBBX, JCAD, RESP18, IRF4, FBLN2, PLEKHS1, DENND2A, ALS2CL, CA4, RUMY2, BCL11B, S100P, ELOVL4, KRT13, DIO2, FRMPD4, LGSN, ANKRD34B, TWNK, NCDN, CYSLTR2, OR7D2, TUBB2A, S100A12, GFRA1, HTRA3, PRAMEF20, OR8B8, CTSS, TMIGD3, OTC, STS, GGH, STRADB, CATSPERD, TRIM44, ALOX15B, CBX1, ANKRD45, PJA2, TP53BP1, TMEM59L, TRIM6, DEFA4, GCK, SPHKAP, ARMC12, CCNK, FXYD1, OLFM2, FREM2, FTSJ3, SLC7A14, CAPN8, UGT2B11, CFAP299, LRRTM1, CADPS, ZBTB11, AGBL4, ROS1, PCDH10, LRRC71, HEY2, WSCD1, HABP2, DLAT, DCD, ESRRG, CGN, RORC, PCLAF, OSR1, SHCBP1, CEP290, PSG6, GPR137C, PI3, OR52K1, FBXO7, RACK1, PTH2R, CCDC63, LRRN3, KIAA0753, SPAG6, SORBS2, XAF1, UNC80, TOP2A, CNOT4, SMIM8, VWA3B, SURF6, TAF12, LIPI, GRIA3, TIGD4, BTG1, PALS1, TPST1, NOS1, GSG1L, SEMA3B, SMIM21, INSC, CPT1B, TLL1, KCNN3, TNS1, WRAP53, CAPN5, SFN, STAT1, PLEC, GTF3C1, PRMT8, CDCA3, ABHD16B, CDC6, CCBE1, ADAMTS18, OR9Q1, FBXO39, TEX15, CD70, NEBL, G6PC1, LRRC17, SACK1F, LNX1, GIT2, SVOPL, CNGB3, PDCD1LG2, SLC28A1, CFAP221, UNC5D, SCN2B, CDH11, EMC9, BCL2L1, EXOC3L1, TBC1D3L, PADI4, CHEK2, ACSL4, TCL1A, WNT5A, N4BP3, CAST, MMP19, RASL10A, JPH4, GUCY2F, MROH9, TMEM158, RD3L, COL19A1, CPE, ZDHHC19, CEACAM6, CABP4, EDNRB, CERS3, SDK2, KL, IPO4, MAGI1, ABHD2, TPPP, ST14, RORB, PSMD10, TMIE, NXNL2, SLC35B3, PTPRU, EPS8L3, JUP, SMIM14, ZNF703, H2BC7, PRELP, STMND1, ATP5F1D, DOK4, TIMM10, SIGLECL1, PIK3C2G, ADGRG4, OR8D1, H2AC14, TNFAIP6, C1QB, CCNA1, SLC28A3, MXRA5, PNMA5, EPHB2, TM9SF2, GATA4, RNF150, SLC25A39, PRKAG3, NCAPG, KCNMA1, COL21A1, CNGB1, TBC1D3D, H2AC13, DSC1, ITPRID1, OR4M1, MZB1, CAMK2B, UBE2U, PSG9, KRT6A, OSBP2, C2CD4D, FAM209B, GMNC, SLC45A2, DEFA3, PANX2, NR1D2, KCNT2, MARCO, SHISAL1, GKN1, ZBP1, GJB3, RGS22, HOXC10, ASIC5, PAMR1, SCGB3A1, IL12B, FGF8, KCNU1, CST7, OR5AU1, CLC, RETREG2, CHRM2, RSAD2, WRNIP1, SLIRP, ZMYM4, SPEG, AGPAT5, SPINK7, NUP88, PLA2G4F, PSD2, SCN5A, TENT5C, HSD3B2, RUFY4, CC2D2A, LGI1, RAPGEFL1, SERPINA9, PTPN3, INPP5J, SLC14A2, MAB21L3, SLC6A5, TMEM138, DYTN, SUN3, PARP9, SLC6A2, DHRS9, RPS6KA5, TMTC1, MYH9, LIFR, HMMR, IRAK3, CCRL2, GPR157, KLF14, GAD1, C8orf74, TEKT1, ANXA3, CNGA3, PRSS55, RRM2B, MCEMP1, GSDME, SLC6A1, WFDC2, TMEM37, CCDC194, RETN, HIF3A, CDCA2, PADI6, GADD45G, HESX1, NOG, HBG2, NRG1, NKAIN4, PTPN12, ASPRV1, SKA1, LHX6, ITGB1, KCNA1, STXBP1, SUN1, PI16, FAM124A, AATF, LYPD6, SEC16B, FLT3, KCNE1, PCNA, GOLGA5, IFI27, KAZALD1, IFITM10, B4GALT7, ADGRL2, SOS1, ACTRT1, TRPM5, TSKU, ATP12A, LYPD8, PRKCA, IGSF21, TFDP1, CCDC90B, TEAD4, CCDC169, HRH4, OR2F1, PTX3, CKMT1B, GCSAM, NNMT, SLC16A10, TANK, KIF18B, NTF3, P2RY14, NEDD4, PYCR1, NFRKB, GRIN2A, H2BC9, CHSY3, H2AC16, TMEM51, LYNX1, G0S2, BTBD16, KRT80, SEMA3A, CFHR5, IL10, RBM3, BPI, SMPD3, DLST, SLC36A3, ACOXL, SLC9C2, LYPD5, KRT8, MAL, TIGD3, FAM216B, GHSR, ANO1, SLC36A2, JMJD7, AGR3, OPHN1, CCDC33, PIMREG, C5orf47, MRPS5, TRABD2B, KIR2DL4, GPR26, NT5C3B, H3C3, KLF17, ATP1B4, PAX7, PLA2G2F, ACSL5, ANKRD62, LPIN2, CACNG8, TCP11, JADE2, MT2A, TMT1B, IL19, ZDHHC11B, CD247, FAM110B, BAG5, OTOF, TTBK1, ID3, RALGAPB, MS4A4A, CAPN13, UBE2C, TAS2R42, KIFC1, SHISA4, CCL8, PTPRQ, RIBC2, TFAP2A, OR52B4, KLK10, PAQR9, PSMC4, SLC26A1, NRCAM, FGF12, SPDYC, LMNTD1, SPSB4, HSD17B2, MMP8, FCGBP, BCAR1, HSPB7, MYT1, RSPO1, SFRP1, RASA4B, MYH14, PPP1R42, RNF182, PRR15, CASQ2, C22orf31, G6PD, OLFM1, GALNTL6, BAIAP2L2, GARIN2, MT1E, H2BC5, HSD17B10, FBXL16, TRABD2A, CACNG4, MSX1, MINDY4B, MALRD1, IL17REL, APOBEC3A, MYBPC3, MRPS14, FUT3, GABRA2, EPHA3, SORBS3, RERG, PRSS33, POLE4, CTTNBP2NL, ILDR2, KCNK9, RHOJ, PSMA4, NT5DC4, CYP4F2, ERH, FOSL1, GOLGA6L22, ACOT13, TXNL1, GLYCTK, ZDHHC22, MECOM, ZNF267, DGKB, ADAMTS12, ZNF384, CHEK1, MUC5AC, LIF, ITIH5, SDF2L1, HPCAL4, VEGFC, MGAM2, STK4, OTOG, FGF23, IYD, CHST1, CD5, NEURL4, SOCS3, ACOT4, PIWIL3, SLC52A2, PDE6H, PPP2CA, C14orf132, XDH, AADACL3, PEX6, KAZN, VWA7, OR2M4, TXNDC5, IFIT2, GYG1, LTB4R, HMGB3, CNGA4, INS, SIGLEC14, H2AC11, AMIGO1, MAPK4, SWT1, SOX9, RPLP0, H2BC3, ZNF275, UBB, CIDEB, CD101, HLA-DQA1, SNAP91, ASS1, EPHA7, SLC9A4, NR2E1, FRMPD2, SLC2A3, LYPD2, CCDC158, TSPAN19, IGFL2, COX6B1, MYCBPAP, SLC52A3, BDKRB1, TRIB1, ADAMTSL4, AADAC, PDZK1IP1, LRRC15, ERN2, FBXL12, EEF1A2, TTLL6, GJA4, SLC37A3, STK32A, ADGRF1, SEPTIN14, PLA2G2C, DCDC2C, LHFPL6, ATP13A5, CHST8, ORAI2, PPFIA2, LOC102723475, PLAU, DMRTA1, CD40LG, AK4, TOP2B, A1CF, TIFAB, RHOT1, ASPG, PRAMEF17, DIAPH1, PTPRH, SEMA6D, OR51B5, PNN, PCSK9, FCAR, ANLN, H2BC8, KIAA0319, MLNR, TLN1, PAX1, IL36RN, CCT3, DDX60, BPIFA2, FOXN2, STMN3, AKNAD1, WFDC12, PASD1, IL18RAP, SEMA5B, LMNA, CDCA5, LIPM, H4C4, TACC2, SUMO1, TACSTD2, POLQ, TULP1, CRISPLD1, PTPRK, CFAP97D2, ETV7, MYL4, C4BPA, UNG, FBXO16, H4C8, OSM, FGF2, COL4A5, LIMD1, SNRNP70, ANKRD30A, C3AR1, PRDM9, DVL2, HPD, H3C13, OCA2, SLC22A7, WNT11, NOX3, DOC2B, MNAT1, CYP1A2, CXCL5, CD22, CDHR4, CDH18, EFS, CD79A, RASD2, CLEC4G, RBP4, CSNK1A1L, INSYN1, PTGDS, RNASE3, CYP4A22, CFAP61, TNFRSF11B, TRAF6, RFPL4A, TICRR, PI4KB, GAA, ACTN3, PXT1, RTL1, TNFRSF17, SLC38A3, HSPBP1, SLC6A18, NIBAN1, NR1H4, CCL13, NLRP11, NWD1, LMO3, CTF1, GBGT1, H2BC14, EXO1, OTOR, AKR1C4, PAGE2B, ARHGAP28, WNT2, GNG12, ASPHD2, BPIFA1, BMAL2, DNER, TMPRSS2, HLA-DOA, COBL, COL9A3, GOLGA8K, NPAS4, EMP2, TRIM49B, FAM9B, ABCA12, SLC25A48, ZNF264, PLVAP, GABRR3, SERTAD4, B2M, PDZRN4, NTNG2, UNC13C, SAMD7, NWD2, MPPED1, ATXN1, OR2A25, CSRNP3, ABCA13, ALOX5AP, PNPLA1, KIAA1958, CPLX1, DNAAF11, DCLK1, SELE, IFIT3, SLC4A1, CXCL12, RNASEL, PLEKHA1, NT5E, TREM1, TBX2, SMIM10L2A, H2BC21, ANKS6, BHLHA15, OR11G2, KRT79, GATA1, HMSD, AMHR2, TMEM98, ARSL, NUPR1, PCARE, RNF175, VPREB3, SOWAHC, RALB, CHRNB1, OPN4, CAPN7, HTR3B, GPR27, ABCC8, GAL3ST3, H2AC12, SLIT3, GALR1, POU2F3, LYRM4, HMGB2, SRCIN1, KIF20A, KCNMB2, THSD4, CHAC1, B4GALNT1, SMG1, NEURL3, IFT56, FOXD4L1, ANXA6, PIF1, NHERF1, ETV5, CD5L, SLC5A12, ACTR10, H3C12, ANKRD34C, IGFN1, SCG5, RAB17, MEF2D, LY6G6C, BCL2L14, IL1R2, STXBP5L, SLC12A8, RGMA, GPR15, SPINK5, C1orf226, FGF13, GALNT14, BCO1, SORCS2, EPHA8, BAP1, OR2B2, NPW, SPCS1, SMARCD3, SKOR2, TDRD1, FAXDC2, TMEM26, GALM, CDH5, RETNLB, SNX31, MS4A10, RHBDL3, SOHLH2, EPSTI1, YOD1, SLCO2A1, ADGRG7, TIPE3, CDH4, S100B, LRAT, CAMK4, IFIH1, PLK1, BCL2A1, INHBB, GABRQ, TNNT3, MCM10, BUB1, DNAJB12, ZNF37A, KCNJ15, PPP3R1, RAP1GAP, MROH2A, SOFU1, CLEC4D, LRIT2, TRIM22, SPACA7, MYLK3, MARCHF8, AQP4, CCR6, ENTPD2, PPP4R3B, HHIP, EPS8, IRF7, BPIFB2, DNASE2B, SRGN, SLC45A3, GFI1, PRADC1, SMAD7, YBX3, BCL10, ALOX15, ELF1, CCL4L2, CADM2, ACRV1, GRM4, SLC17A7, SLC35F1, MYRFL, CTNNA2, NCMAP, BICDL2, SMTNL1, FLG2, OR2W3, MPG, SERPINA11, GALNT18, GPATCH2, PLSCR1, PNLIPRP1, OR6V1, MEDAG, IL18R1, HS3ST3A1, OR52H1, SAG, TRIM55, SLC6A17, PLCD4, SALL3, CD44, FLG, CDH12, LTF, LRRC37A3, RTP4, TRIM71, FUT9, KCNS2, BMX, OTOP3, TMEM200C, SMYD1, CIMIP7, SERPING1, FRRS1L, HDC, ADAMTS15, KCNS3, PKHD1, ALAS2, RAB2B, IFI6, CCDC40, GLP2R, IFI35, ANO5, CACNG6, NCF2, TARM1, GABRG2, PID1, BMP7, INSYN2A, BSG, LRFN5, ASAH1, GPR45, ADAP1, APOBEC3H, TMCO5A, SPAG4, KLHL34, PCDH15, UROC1, USP18, MLXIPL, RAB23, THRB, SDC2, CDH8, THBS2, CACNA1E, CD28, SPATC1, TUBG1, CNTN3, IGFBPL1, AFF3, MX1, RFX6, TFAP2D, APOB, PDLIM2, ABCB11, KCTD16, PTPN5, NCR3LG1, OGDHL, EEIG1, FAXC, EBF3, GCKR, SLC6A7, ELFN2, RNASE2, CD38, PTK2B, CKAP2L, ANKRD2, TMPRSS7, KCTD14, BRD1, GCG, UGT2B28, HK3, STX5, GIT1, CTNNB1, ZAP70, F11, DNASE1L3, ASL, ISX, NMUR2, SLCO1A2, SH2D5, SLC6A9, RAB3IL1, OR2V2, TSPAN5, MYO15B, SAMD9L, CAV2, SERINC2, MAP2K1, GNG10, UNC5A, GPT2, OLAH, ZC3H11D, ACCSL, IGBP1, ENPP7, STK35, BMPER, RNF122, CDH7, GUF1, UBE2O, CD8B, PTCHD4, OR2M3, H2BC13, OOEP, ADCYAP1R1, ADARB2, TENM3, PLD4, BNIP5, KCNQ2, CLDN18, RAD54B, KIR2DL3, TRHDE, KCND1, ARMH4, NT5C2, OR52K2, ADAMTS2, CENPW, IDO1, SH3GL3, FETUB, PCSK2, HEMGN, GLDN, SRSF10, DERL3, FBN3, RGS5, CRISP3, FOXD4L4, H4C9, WFIKKN2, ST8SIA3, USP26, COXFA4, MST1R, NTSR1, BEND7, CD177, H3C2, SCGB2A2, SNRNP40, RHCG, FEM1C, RBPMS, SPINK9, CHRDL2, SIGLEC1, GPR141, MTARC1, SIK1, RIGI, ZCCHC2, SPINK8, GADL1, ZNF785, C17orf75, QSOX1, DEPDC1B, TFRC, MCTP2, CENPM, FRMD1, IFITM5, ERICH5, HERC5, COL1A2, ROPN1, PLD5, RCAN3, FCER2, HASPIN, CHRNA4, GVQW3, DEPDC1, COL23A1, FCRL4, NPNT, SPINK2, TIMM17A, HMGCLL1, ZSCAN5C, VRK1, ROPN1L, GARIN3, SLCO2B1, TAAR2, MS4A2, ANXA8, RCOR1, SLC22A3, POU6F2, EIF1AY, CAV1, POM121L2, NELL2, CCDC181, FGD1, KCNE5, BAG1, PLOD3, CD300LG, GABRA4, RPS4Y2, IRX4, MYH13, GDA, DHRS2, CARD10, BSND, LIPK, CLEC18A, E2F8, CLDN16, L3MBTL2, S1PR3, CHRNA1, C6, DCTPP1, TTC9, POTEC
Column: mmc7.xlsx-X_Z-Symbol
Caption: Multimedia component 7

Genes (513): PI16, GPT2, GUF1, PSTPIP2, PCSK9, ZBP1, CD79A, MSX1, RPS4Y2, HPCAL4, CLC, H2BC5, PPP4R3B, COPE, ANKS6, PNN, ANXA6, GPATCH2, C22orf31, ACTN3, UNC5D, CD38, GBP6, NCR3LG1, SERTAD4, RGMA, MNAT1, YOD1, GPR141, BCL2A1, MAB21L3, EPB41, SLC6A8, SUN1, ST14, GPR15, HPD, CAMK4, H4C4, DIPK1B, GIT1, AQP4, IRF4, CD40LG, HHIP, CCDC194, STXBP1, HESX1, PLCD4, OR2B2, CACNA1E, LRRN3, CCDC40, CAPN5, GGH, S100A12, NUPR1, CACNA1A, TMEM158, DEPDC1B, PCNA, ESPL1, KIAA1958, MT2A, MYL4, SLC45A3, MARCO, NTSR1, SLC35B3, DOK4, PEX6, PLPP3, TMTC1, C3AR1, RSAD2, FTSJ3, PNLIPRP1, EIF4ENIF1, SHISA4, FLT3, MST1R, IRAK3, HEMGN, CNGA4, SLC6A9, KAZN, S100P, B4GALNT1, USP18, TSPAN5, SLC4A1, RACK1, SORBS3, VWA3B, ALS2CL, SDK2, SACK1F, CAV2, CLEC4D, TICRR, P2RY14, ETV7, SLIT3, CA4, CC2D2A, RNF175, CHST13, H3C13, TIGD3, AGPAT5, ZDHHC22, EXO1, SRGN, CHEK1, IGBP1, UNC80, IQGAP3, COL9A3, OOEP, RPLP0, ACTRT1, GPR27, ZBTB11, MTARC1, FAM221B, CPLX1, TRIM6, S1PR3, ANKRD34B, MCEMP1, MLNR, IFI6, STK4, AK4, NTNG2, TNS1, OTOF, CACNG8, RIGI, LOC400499, SLC6A2, H2AC16, TRIM25, OR52K1, H2AC13, BPNT2, INSC, GVQW3, H4C8, ASL, C1orf226, SORCS2, RUFY4, BRD1, ASAH1, PGR, OR52K2, KLF14, CAST, GAA, NCAPG, PSD2, PKMYT1, NFRKB, ITPRID1, PLVAP, INS, PIF1, FCER2, TRABD2A, PPP3R1, DLAT, CTF1, RD3L, H2BC13, GALM, RETN, TPST1, WRAP53, CSNK1A1L, FEM1C, PI4KB, CD177, SIGLEC14, ZCCHC2, YBX3, TRPM5, ELOVL3, SOCS3, PJA2, GALNT14, ABCC8, FAM227A, IL18RAP, STX3, FBXO7, BAIAP2L2, PDZK1IP1, CENPW, EPSTI1, GCK, GSG1L, PTPRQ, NELL2, SERINC2, TCF7, TMT1B, H2BC3, G0S2, MAP2K6, OSM, COX6B1, CBX1, SUN3, CD22, DCD, KIF18B, E2F8, SMARCD3, HRH4, RCOR1, TRIM44, CHEK2, KCND1, DHRS9, C17orf75, CLDN18, PTPN12, SPATC1, SURF6, ETV5, NOG, FBXO39, CRISP3, NEFM, SMIM14, EDNRB, EPHA3, CAPN13, CDCA5, SIGLEC5, CHST8, H2BC14, WSB1, VRK1, SMAD7, MS4A2, CDC6, H2BC7, GTF3C1, FOXN2, GPR137C, C5orf47, HSD17B10, ADARB2, GLDN, H2BC8, RIBC2, BPI, CCDC90B, GATA1, CADM2, AGRN, HDAC6, RAB2B, STAT1, KCNE1, SEMA3A, KCNMA1, SRSF10, LNX1, SMTNL1, PDCD1LG2, ANXA3, CPE, SIGLEC1, PNPLA1, BDKRB1, PTX3, OLAH, IFIT2, FXYD1, CEACAM8, BEND7, CCNK, NT5E, CD247, STRADB, CKAP2L, SERPINA11, MYBPC3, H3C2, CNGA3, IFT56, KCNJ15, JADE2, SAMD9L, TFAP2A, BSG, TM9SF2, PYCR1, BHLHA15, TIMM10, FGF13, TAF12, PPP2CA, NEBL, C4BPA, PAMR1, ROPN1L, SHCBP1, HECW2, NT5C3B, ZNF703, ENPP3, LIPI, PHGDH, SMPD3, AATF, HBG2, NEURL4, CD5, TENT5C, IFI35, STMN3, CNGB1, N4BP3, HMGB2, CACNG6, AOC1, LGSN, CD8B, EXOC3L1, HDC, GYG1, PLOD3, ZDHHC11B, KIAA0319, POLQ, ZDHHC19, EEF1A2, IL18R1, DLST, FXR2, H3C12, FBLN2, AIM2, RALB, PLK1, RNF182, BICDL2, ZNF264, BAG1, CXCL5, TOP2A, UBB, SPNS3, ASPRV1, H4C9, SWT1, TTC9, UBE2C, EPHB2, FGD1, BNIP3L, TNFAIP6, PID1, EEIG1, S100B, FAM110B, ZNF384, SNRNP70, XAF1, FAM124A, SERPINA9, BPGM, ITGB1, SLC9A4, GRIN2A, TWNK, OSBP2, MZB1, BCL2L1, HK3, TOP2B, SCN5A, TNFRSF17, H2AC14, CDCA2, AMIGO1, ELF1, PALS1, TMEM59L, MYO15B, DNAAF11, ACTR10, RNASE2, LOC102723475, RAPGEFL1, ZAP70, MCTP2, SLIRP, LRRC17, SCGB2A2, TIPE3, C1QB, HMGB3, MX1, ZMYM4, PASD1, FBXL16, MS4A4A, SLC16A10, MROH9, CTSS, NUP88, FAM135B, NEDD4, UNC5A, STK35, CYSLTR2, UGT2B11, SOWAHC, TRAF6, H2AC11, MCM10, NHERF1, SLC37A3, BAG5, GSDME, DDX60, PKHD1, H2BC18, PTGDS, PLD4, SDC2, ANO5, F11R, MMP8, LHFPL6, IL5RA, SERPING1, PLEKHA1, DGKB, RAB3IL1, ALOX15B, H2AC12, CD248, PI3, LIPM, UBE2O, SMIM8, BIRC5, TRIM71, TACC2, HMMR, BMAL2, ATXN1, TACSTD2, ALAS2, IL1R2, TRIM22, CXCL10, SLC25A39, CD101, RTP4, RCAN3, CNOT4, ALOX15, CHRNB1, BCL11B, SPEG, NRG1, KCNT2, NRCAM, PLSCR1, PRKCA, MAL, CCNA1, PTPRU, CST7, PARP9, MYH14, DCC, KRT13, ACSL4, HERC5, ABCA13, ADAMTSL4, COL19A1, ALOX5AP, OPHN1, RNASEL, ASPHD2, IFIT3, TUBB2A, OR2W3, COL1A2, DZIP1L, CDCA3, H2BC21, PRSS33, BSND, TENM2, CCRL2, CEACAM6, FLG, H3C3, IFIH1, H2BC9, TXNDC5, DEPDC1, SLC26A1
Column: mmc7.xlsx-Y_Z-Ensembl_ID
Caption: Multimedia component 7

Genes (513): FCAR, GSG1L, CCL4L2, CHRNB1, MX1, RGMA, IFI35, CD22, TAF12, NT5C3B, IQGAP3, DDX60, DNAAF11, PLCD4, SLC4A1, PIF1, ZDHHC19, P2RY14, H2AC14, TOP2A, CD101, ITPRID1, GGH, TNFRSF17, AQP4, ZNF703, OOEP, SIGLEC14, C22orf31, SOWAHC, HDC, ZNF384, NRCAM, PKHD1, ACSL4, YOD1, CD177, CKAP2L, FBXL16, CHST13, S100P, LGSN, ZDHHC22, HMGB2, SHISA4, PTPRK, TMEM59L, TRABD2A, ALOX15, CD40LG, UBE2C, IFIT3, SERPING1, N4BP3, SURF6, OTOF, CDCA2, STRADB, TRIM6, BPGM, PGR, CBX1, NFRKB, FBLN2, SRGN, STK35, RCOR1, ACTN3, GPR141, CXCL5, FAM110B, KCNMA1, KCND1, H2AC11, SLC25A39, H3C12, ANO5, CLC, NEDD4, ADAMTSL4, PSD2, TACC2, GYG1, RETN, PPP4R3B, IFT56, HEMGN, MMP8, SEMA3A, GTF3C1, CAMK4, E2F8, PPP3R1, RD3L, DEFA4, SPEG, TENM2, ANKRD34B, EDNRB, LOC102723475, GPATCH2, GPR27, CAST, H2BC7, TRIM71, BCL2A1, SCGB2A2, TNNT3, AK4, CLDN18, SORBS3, ST14, OR52K1, CYSLTR2, EPSTI1, PDZK1IP1, SCN5A, RIBC2, MCEMP1, CHEK2, NOG, UNC80, PJA2, ACTR10, MCM10, OR2W3, ALAS2, ALOX15B, FLT3, MYO15B, ZAP70, RAPGEFL1, SLC35B3, GCK, AGPAT5, TNS1, CAPN5, IL1R2, G0S2, HLA-DQA1, CD38, EXO1, BCL11B, SLIT3, NHERF1, UBE2O, SMIM8, SLC9A4, BSG, MNAT1, STMN3, C1QB, MTARC1, MS4A4A, CHST8, RNASEL, ASPHD2, C1orf226, STK4, IFI6, H2BC14, DLAT, TACSTD2, SAMD9L, CA4, IFI27, KRT13, GVQW3, CEACAM6, GRIN2A, ETV5, IRAK3, COX6B1, GALNT14, LRRC17, HK3, SDK2, DCD, MT2A, PLOD3, AOC1, HRH4, SPATC1, PTX3, CNOT4, ASAH1, SWT1, CCDC40, H4C8, ALOX5AP, PI3, POLQ, PTPRU, COPE, RPLP0, CLEC4D, TMT1B, CDCA5, NTNG2, INSC, SUN3, NTSR1, LIPI, H2BC8, RUFY4, HDAC6, MAB21L3, LRRN3, MYH14, FEM1C, H2BC5, MGAM2, TIGD3, MROH9, LTB4R, DHRS9, C4BPA, SMIM14, KIAA0319, TMEM158, GSDME, PID1, TFAP2A, CCDC90B, MST1R, HLA-DOA, NUPR1, C17orf75, MLNR, S100B, SACK1F, H2AC16, MAGI1, GLDN, RNF175, PNN, CC2D2A, CEACAM8, BIRC5, H2BC3, DGKB, PTGDS, OR2B2, GALM, PAMR1, CCNA1, NUP88, HPCAL4, MYL4, DEPDC1B, MAL, HECW2, TXNDC5, VWA3B, CACNA1E, CACNG8, IRF4, ASL, PLD4, H4C4, CD247, MARCHF8, TBC1D3L, UBB, CNGB1, COL9A3, C3AR1, BHLHA15, HBG2, OPHN1, SDC2, SMARCD3, ELF1, NCR3LG1, CTSS, BEND7, SLIRP, PI16, TOP2B, BAIAP2L2, PRKCA, RNF182, PLVAP, ZNF264, SOCS3, CHEK1, MYBPC3, SLC45A3, S1PR3, CCRL2, KCNE1, H4C9, XAF1, TIPE3, SERPINA9, CRISP3, UGT2B11, EEF1A2, BAG5, RCAN3, ABCB11, TRIM25, SMPD3, SHCBP1, CSNK1A1L, ABCC8, ID3, PNLIPRP1, LNX1, TPST1, SERINC2, ACTRT1, BSND, PALS1, OSM, SLC6A9, MCTP2, NEFM, FGF13, CDC6, JADE2, SLC6A2, CST7, APOBEC3A, AATF, RTP4, GIT1, TNFAIP6, GPT2, BMAL2, NT5E, IL5RA, NELL2, ZBTB11, TRAF6, KLF14, KIF18B, ATXN1, STAT1, VWA7, PEX6, FBXO39, H3C13, UNC5A, PARP9, SMTNL1, NCAPG, C5orf47, TICRR, RPS4Y2, PYCR1, SLC37A3, HESX1, CDCA3, SORCS2, SIGLEC1, LRRC37A3, CD5, BICDL2, MSX1, GPR137C, PNPLA1, SLC16A10, ZDHHC11B, TRIM44, H2BC9, MS4A2, H3C3, FGD1, CACNG6, COL1A2, RSAD2, ANXA6, WRAP53, VRK1, H3C2, HERC5, RACK1, ANKS6, YBX3, PTPN12, HPD, LIPM, NRG1, HHIP, TUBB2A, ZCCHC2, CPLX1, DEFA3, CD79A, KCNJ15, CD8B, STXBP1, BRD1, IFIH1, SMAD7, TTC9, ITGB1, ETV7, CTF1, SNRNP70, PI4KB, HMMR, FTSJ3, KAZN, KCNT2, PLEKHA1, EEIG1, FLG, PRSS33, RAB3IL1, EPHB2, PLSCR1, CENPW, SUN1, PASD1, KIAA1958, TMTC1, STX3, ZBP1, PTPRQ, IGBP1, LHFPL6, FAM124A, SRSF10, ADARB2, TIMM10, PDCD1LG2, PKMYT1, RAB2B, NEURL4, DOK4, S100A12, CNGA4, CAPN13, GATA1, IFIT2, RALB, MARCO, CNGA3, PLK1, FCER2, IFITM10, H2AC12, PHGDH, ANXA3, RNASE2, EXOC3L1, INS, B4GALNT1, CADM2, H2AC13, USP18, HSD17B10, ALS2CL, BCL2L1, OR52K2, DEPDC1, GPR15, ESPL1, SERPINA11, HMGB3, COL19A1, SERTAD4, ROPN1L, FCGBP, CCNK, NEBL, GUF1, IRF7, KIFC1, FXR2, TSPAN5, ADAMTS2, TRIM22, CPE, FOXN2, ZMYM4, WSB1, BDKRB1, BAG1, GAA, DLST, SLC26A1, TENT5C, OLAH, PPP2CA, H2BC13, TWNK, PADI4, FXYD1, CCDC194, UNC5D, TRPM5, FBXO7, PCSK9, ABCA13, SLC6A8, OSBP2, DIPK1B, RIGI, TM9SF2, BPI, SKA1, AMIGO1, CAV2, ASPRV1, MZB1, PCNA, H2BC21, IL18RAP, IL18R1, EPHA3
Column: mmc7.xlsx-Y_Z-Symbol
Caption: Multimedia component 7

Genes (1213): CD22, NMUR2, SHISA4, CD5, PNPLA1, POU2F3, H2BC14, B4GALT7, FOXD4L4, CENPW, TRIM49B, KRT8, TRIM44, SOS1, CACNG6, TUBB2A, CCNA1, BAP1, GPRC5C, GMNC, LRTM1, RUFY4, RETREG2, PTK2B, MYH9, NR1D2, PEX6, ZNF37A, SLC6A5, KCNN3, CDH12, CLEC18A, RBPMS, SLCO2A1, HOXC10, TIMM17A, ABCC8, P2RY14, NUP88, RBP4, IGFBPL1, UNC80, RPLP0, RPS6KA5, CBS, ANXA8L1, PPP1R42, UBQLNL, CARD10, SLC36A2, BTG1, OR52K2, SLC6A17, GAA, PTCHD4, INPP5J, MECOM, OR52M1, ACCSL, BDKRB1, PRAMEF20, SCGB2A2, GUCY2D, CDCA5, HS3ST3A1, FAM209B, H2AC11, IL19, NCAPG, OSBP2, KCNV1, LRRTM1, SVOPL, SEL1L2, KRT79, PCSK2, GPR158, ITPRID1, SLC5A12, MYBPC3, PLOD3, NT5DC4, CAPN5, STMND1, EBF3, KCNK9, C5orf47, H4C9, COXFA4, MLXIPL, COL9A3, FETUB, SOHLH2, IGFL2, FGF8, HHIP, C17orf75, DGKB, THBS2, LYRM4, EPHA7, SLC35B3, CST7, PKHD1, TAAR2, NXNL2, STX5, NT5E, CRISPLD1, TBKBP1, IGFN1, HSPB7, MPG, OLFM1, TULP1, ARHGEF15, ORAI2, RORC, BCL10, SLC38A3, GRIK1, BPIFA2, RCAN3, SPATA46, PALS1, GLYCTK, ANKRD34B, IL12B, TENM3, TMEM37, MS4A2, IL5RA, TPPP, OTOF, LIMD1, CLDN18, FBXL16, TIFAB, HPCAL4, POLE4, CTNNB1, RAPGEFL1, PCDH15, ZAP70, TCP11, SNRNP70, POM121L2, FOXN2, SMIM10L2A, TSGA13, TBC1D3D, LTF, SELE, TWNK, ST14, EXO1, GABRA4, CRISP3, LIPM, CASQ2, OOEP, GPR15, CHRNB1, CFHR5, GYG1, TRIM55, MST1R, BPNT2, CHRM2, ZNF197, HECW2, KIRREL3, IFIT3, S1PR3, BCL2L1, PLSCR1, ANKRD34C, EIF4ENIF1, TPST1, C1QB, CD38, NLRP11, GFRA1, CCL13, GUCY2F, BMX, COL4A5, RSAD2, RBM3, PSD2, GABRQ, ANXA8, ROS1, H2BC5, ABHD2, CKMT1B, CLEC4D, HASPIN, MEF2D, PTPN3, TMPRSS2, HERC5, TNFAIP6, MIF, CTRC, MAFA, RALB, GALNTL6, AMIGO1, RIBC2, KCNA1, GIT2, CACNG4, RNASEL, SLC4A1, WSCD1, SLC17A7, SPATC1, NCMAP, MMP8, PCSK9, IFIT2, LIPK, NEBL, ALAS2, OR52B4, DSC1, ELOVL3, DVL2, PLCD4, GJB3, KIAA0319, INHBB, TLN1, TTBK1, FGF13, H3C3, OR52K1, FAM227A, CXCL10, SMAD7, FRMPD2, BSG, ZDHHC22, STAT1, NTSR1, CAPN8, RACK1, GPT2, OPN4, H2BC18, ACSL5, DMRTA1, KLF17, CNGA3, LIFR, SWT1, ACRV1, DOK4, H3C12, HSPA9, ABCA12, CNGB3, CSRNP3, CEACAM8, MAL, TMEM51, LRRC17, SORBS3, GUF1, TENM2, CACNG3, BRD1, PNLIPRP1, ACSL4, KRT6A, RPS4Y2, PRKCA, PDLIM2, CENPM, FBXO39, INS, GRM4, GPR27, FLG, MYH13, RD3L, NANOG, SHCBP1, HPD, FCER2, NT5C2, PSMC4, TACC2, MRPS14, EFS, MZB1, MYH14, OGDHL, PRAMEF17, SERTAD4, EPSTI1, PTPN12, HMMR, CAV2, KIAA0753, C10orf90, CHEK1, CD177, COBL, PAX7, MCEMP1, LGSN, GIT1, KLF14, ALOX15B, PCNA, CNGA4, SMG1, BICDL2, RIGI, SLC26A1, LOC400499, APOB, AIM2, RETN, COL1A1, GARIN2, IGBP1, OR8B8, H2AC16, LINGO1, PLPP3, CPT1B, SORCS2, H2BC21, ASS1, ITGB1, SERPINA9, FBXO16, SIGLEC5, CD44, NME1-NME2, SLC6A9, CIMIP7, ESPL1, CCDC181, FAM110B, PYCR1, UBE2C, STS, KIAA1958, TRPM5, BPIFA1, LRFN5, CCBE1, UNC13C, H2BC7, OLAH, SEMA6D, SLC6A1, SCNN1G, TXNDC5, GABRA2, AGPAT5, GNG10, ABCA13, SLC6A8, TEX15, OSR1, TMEM158, LIF, SMPD3, PRADC1, GLP2R, RUMY2, KCNT2, FGF2, TFRC, PI3, CCDC169, ASL, TSPAN19, PPP3R1, STK35, FTSJ3, ADAMTSL4, KIF18B, H2BC3, SERPINA11, ASPRV1, IRX4, RAB17, EXOC3L1, PSMD10, SPEG, TNFRSF11B, FOXD4L1, CCT3, FUT3, ASPG, S100B, SUN3, OR9Q1, TRIM6, PARP12, DIAPH1, AKR1C4, TXNL1, ZCCHC2, PLEKHA1, LYPD2, TMPRSS7, TFAP2D, PGR, CD248, ALOX5AP, CD5L, TCF7, PCK2, CYSLTR2, GLDN, MYLK3, PTGDS, CXCL5, G6PC1, CRYM, MINDY4B, GPR137C, CERS3, SLIRP, TM9SF2, ZNF267, BAG5, STXBP1, SCGB3A1, MT1E, TMEM59L, LMNTD1, BHLHA15, LMNA, PSMA4, COL23A1, FBN3, EDNRB, DCDC2C, RCOR2, THY1, SPINK8, RHOT1, TOP2A, SPINK4, CAMK4, FRMPD4, WFDC2, STRADB, ENPP3, S100P, KIF20A, HMCN2, CFAP61, AQP4, NR2E1, PPP1R36, C4BPA, OTOP3, TMEM17, FRMD1, ADGRL2, ACTR10, SPSB4, OR51B5, LHFPL6, CTTNBP2NL, FAM9B, ELOVL4, C6, LYNX1, CC2D2A, UNC5A, COL1A2, KCNS2, DCLK1, PARP9, AADACL3, TSPAN5, AFF3, RNF150, DHRS9, NUPR1, ZDHHC11B, BUB1, B2M, MRPS5, SLC9A4, PSG9, TMEM200C, CEP290, PPFIA2, ACOT4, H2BC13, NTF3, UBB, PID1, SLC7A14, ANO5, GALNT18, ENPP7, BIRC5, KLHL34, ANLN, USP9Y, CBX1, ELF1, TMEM26, XAF1, APOL6, PJA2, PRELP, CDC6, DEPDC1, CHSY3, CCL8, PPP4R3B, TOP2B, TMIE, DNAJB12, CGN, TRIB1, CA4, PCDH10, LOC102723996, PRR15, CHAC1, NPAS4, LRRN3, F11, IL10, PLD4, OTC, MYL4, TTC9, NEURL3, MS4A10, PTPRH, MYRFL, MAP2K1, CADPS, NCR3LG1, NCF2, SMIM14, PXT1, LRRC15, JUP, SLC25A48, FAXDC2, RTP4, RNF122, CDCA3, FCRL4, GBGT1, SND1, IL36RN, ANKRD2, BMPER, SORBS2, CAPN7, GOLGA5, FGD1, DNER, EPHA8, CPLX1, CD28, GALNT14, DEPDC1B, SMIM8, CCDC158, LHX6, HMGB3, GPR26, CLC, RAB23, COL21A1, SCN5A, EPHA6, APOBEC3H, C3AR1, BCAT1, KAZALD1, PLVAP, SH3GL3, CTF1, KCNE1, QSOX1, IQGAP3, VRK1, ZNF275, AGR3, HDAC6, ERH, KLK10, TCL1A, CAMK2B, PIMREG, DIPK1B, CEACAM6, ASAH1, USP26, MT2A, G6PD, GCG, PCLAF, RNASE2, NIBAN1, HTRA3, SNX31, GADD45G, CDH18, GDA, SH2D5, RNASE3, ITIH5, EEF1A2, ZNF207, UBE2O, TMCO5A, ADAMTS18, DCD, HMSD, RASD2, ADAMTS15, HSPBP1, PLA2G2C, SPHKAP, PTH2R, STX3, NELL2, SEMA3B, OR52H1, LYPD8, SPINK5, GABRR3, CNGB1, OTOG, IL18RAP, LGI1, SLC52A2, USP18, SEPTIN14, SCN2B, SIK1, PLEC, SHISAL1, HABP2, RERG, BAG1, H2AC13, SLC6A18, CA6, ANXA3, IFT56, OR2B2, GJA4, OR2A25, GBP3, NHERF1, SPCS1, ARHGAP28, TNS1, RFPL4A, OLFM2, DLST, ZNF785, SAMD9L, NOX3, JPH4, HEMGN, ANKRD62, SLC35F1, GHSR, CDH11, MC2R, RNF182, FAM221B, SPDYC, WFDC5, PANX2, MSX1, HERC6, ELFN2, FREM2, SNRNP40, WRAP53, XDH, CAPN13, KCNG4, GALR1, NTNG2, SLC36A3, SLC52A3, ADGRF1, ZC3H11D, DCTPP1, TCF23, TMTC1, WSB1, ZNF384, COX6B1, CPE, BCAR1, SEC16B, OR2V2, STK32A, KCND1, IFI6, FOSL1, SLCO1A2, DIO2, OR2W3, ATP5F1D, ALOX15, IRAK3, SYCE3, BAIAP2L2, WFDC12, RHCG, CNTN3, ERICH5, SLC25A39, PDCD1LG2, LMO3, GTF3C1, ZNF790, BMP7, LYPD6, SOWAHC, ROPN1L, IGSF21, PRMT8, TNFRSF17, GPR45, AATF, PIR, TSKU, CCRL2, RESP18, C2CD4D, ABCG4, GADL1, SPINK2, CHEK2, CDH5, BCL11B, CAST, ZMYM4, AOC3, ZBTB11, C1orf226, GCK, SLC28A3, PLD5, PRSS33, NPW, GGH, ERN2, LGI3, PROK2, HRH4, PDZRN4, RAB2B, GCKR, COPE, SERPING1, TREM1, RFX6, POTEC, CHST8, RNF175, PAX1, SMARCD3, SLC22A3, CAV1, KCNE5, ATP12A, AMHR2, ETV7, KRT13, RAB3IL1, DHRS2, STK4, TDRD1, ARMC12, EPS8L3, NPNT, PNMA5, THSD4, HDC, CD247, NEFM, MROH2A, EIF1AY, SIGLEC1, RCOR1, ADARB2, CCNK, ACOT13, MROH9, CABP4, TTLL6, ZBP1, ATP13A5, TEAD4, TIGD4, GPATCH2, GARIN3, RRM2B, LPIN2, PKMYT1, POU6F2, KCTD16, SLC9C2, FBLIM1, SLC2A3, DNASE2B, ACOXL, RASL10A, PAMR1, SRGN, SRSF10, CD8B, OR7D2, H3C13, GRIN2A, SIGLECL1, PLEKHS1, FLT3, CKAP2L, CDH8, SLC16A10, ASPHD2, ROPN1, BSND, SOX9, FXYD1, NCDN, C22orf31, STXBP5L, CIDEB, CCDC40, TRIM25, RORB, CTSS, TAMALIN, NWD2, ALS2CL, PPP2CA, ESRRG, NNMT, NRCAM, ANO1, FAM135B, ANKRD45, WNT11, DLAT, WFIKKN2, TIGD3, CCDC63, NOS1, IL1R2, KCNK3, SACK1F, MALRD1, L3MBTL2, H3C2, KL, ENPP6, MARCO, DZIP1L, THRB, WNT5A, PDZK1IP1, ETV5, PIF1, SLC14A2, H4C4, ARMH4, JCAD, ZNF264, TRIM22, SDK2, CYP4F2, F11R, KRT80, TICRR, SDF2L1, CDCA2, NKAIN4, PNN, NT5C3B, OR2M4, BCO1, PSG6, GNG12, CADM2, ACTRT1, GRIA3, CFAP221, EPHA3, SHF, BTBD16, OSM, PCARE, GABRG2, EPHA10, ZSCAN5C, MLNR, S100A12, NFRKB, DNAAF11, UBE2U, MTARC1, LOC102723475, DENND2A, SLC6A2, IFI35, FAM216B, ZNF703, SPAG6, VEGFC, CACNA1A, AADAC, ARSL, FRG2C, KCNU1, CHRDL2, ST8SIA3, TAF12, TACSTD2, CNOT4, OR4M1, HSD17B10, PI16, SPINK7, AOC1, AGBL4, RIOX1, PTPRU, STMN3, SUN1, ANKS6, BNIP3L, CHST1, PASD1, ANXA6, DDX60, CHST13, SLC28A1, EEIG1, EPB41, RALGAPB, CMTM5, GBP6, MMP19, KCNMB2, TRAF6, TRIM71, HTR3B, EPHB2, TENT5C, UGT2B11, TBX2, CEACAM20, BCL2A1, FLG2, SNAP91, BNC2, YOD1, UGT2B28, HESX1, JADE2, TRABD2A, SPAG4, B4GALNT1, FAXC, SLIT3, EFCAB3, FGF12, MAB21L3, TFDP1, ZDHHC19, H2AC12, PLA2G2F, SPNS3, ADCYAP1R1, ATXN1, SLC6A7, CXCL12, HSD3B2, PLK1, TRHDE, RGS5, OPHN1, ADGRG7, AK4, CD79A, JMJD7, CENPA, CDH7, G0S2, NRG1, DNASE1L3, NEDD4, RAP1GAP, OR8D1, GVQW3, NOG, TFAP2A, PAQR9, H2AC14, RGS22, FBXL12, TMEM138, PRDM9, PTX3, SIGLEC14, PAGE2B, TMEM98, LRIT2, OTOR, FAM124A, ADAP1, MXRA5, SLC22A7, TANK, MX1, TLL1, N4BP3, IL18R1, VWA3B, MNAT1, SEMA3A, SEMA5B, FUT9, MCM10, GOLGA8K, DYNLT5, RASA4B, CFAP97D2, SFRP1, RSPO1, PRKAG3, LNX1, GAL3ST3, FBLN2, INSYN2A, OR2M3, CD40LG, OR11G2, CHRNA4, POLQ, EMC9, NWD1, HSD17B2, CCR6, RGMA, IL17REL, EMP2, LRRC71, MS4A4A, TP53BP1, SMTNL1, DYTN, PI15, MEDAG, RHBDL3, SFN, SLC12A8, H2BC9, GSDME, HIF3A, SURF6, RETNLB, RAD54B, SOCS3, GSG1L, ZNF80, PLAU, SMYD1, HBG2, PTPN5, SDC2, GATA1, TRABD2B, MYO15B, H4C8, GPR157, LRAT, SLC45A3, ILDR2, H2BC8, TMIGD3, ABHD16B, RHOJ, CLEC4G, INSYN1, PHGDH, CSNK1A1L, MAP2K6, ACTN3, BPGM, SMIM21, ZBBX, TUBG1, SLC37A3, COLEC10, CD70, CD101, IRF4, SUMO1, LIPI, CYP4A22, HEY2, ARK2N, SLCO2B1, COL19A1, CCDC90B, HMGB2, IYD, YBX3, BPI, TMT1B, MYCBPAP, SPINK9, AKNAD1, KCTD14, SMC4, MCTP2, OR5AU1, KCNS3, GBP7, PIWIL3, LYPD5, CATSPERD, ADGRG4, ENTPD2, CHRNA1, FRRS1L, IFITM5, TIMM10, CTNNA2, C14orf132, IFIH1, RTL1, CFAP299, UROC1, NEURL4, CD300LG, UNG, ISX, NR1H4, BPIFB2, CACNA1E, FBXO7, GFI1, MPPED1, IDO1, UNC5D, CACNG8, DCC, PSTPIP2, KAZN, E2F8, GPC6, LIPC, SERINC2, ANKRD30A, PI4KB, HK3, VPREB3, CCDC194, GPR141, SKOR2, PDE6H, HMGCLL1, TEKT1, BMAL2, A1CF, CDHR4, KCNJ15, AGRN, INSC, PLA2G4F, OTOGL, GKN1, PTPRQ, MYT1, SAMD7, EPS8, GALM, KCNMA1, GAD1, BEND7, ATP1B4, WNT2, TIPE3, FEM1C, WRNIP1, CYP1A2, FGF23, FXR2, BNIP5, PIK3C2G, CLDN16
Column: mmc7.xlsx-DEGsModerate_X_Y_X_Z_Y_Z-Ensembl_ID
Caption: Multimedia component 7

Paper: PMC9162937 (part 4 of 6)
